Paper: PMC12523467
Gene lists read by software from the paper's tables and supplementary files (Rummagene). Names were converted to human gene symbols, whatever the organism studied; row order is not kept.

Column: animals-15-02842.nxml-Table_2-Gene
Genes (9): IL6 MRC1 IL10 STAT6 IL4 SIRT1 JAK2 CD86 IL13
